Gene lists read by software from the paper's tables and supplementary files (Rummagene). Names were converted to human gene symbols, whatever the organism studied; row order is not kept.

Genes (8): BMPR1A EGR1 FN1 FZD3 PARD6B SOX7 VIM WNT5A
Column: 41598_2020_Article_65250.nxml--Gene_Name
Caption: Here we provide evidence supporting the notion that ERK**1**  Microarray identification of gene expression changes in Sum149 cells with ERK2 knockdownSOX7VIMEGR1FN1FZD3PARD6BBMPR1AWNT5A

Paper: PMC7244517
